Source: Rummagene, which extracts columns of genes from supplementary tables. Genes are given as human symbols even where the study used another organism, and not in the table's order.

Genes (5): C2, C3, C4A, C5, C6
Column: fendo-13-940152.nxml--Case
Caption: 30th week, but with the body mass of over 1500 g, are presented in **Table 4**  Detailed data on five children with hypothyroxinemia, born between 32nd and 37th week and one child born in the 30th week, but with the birth weight over 1500 g (GA, gestational age; BBW, birth body weight; SDS, standard deviation score; SHT, secondary hypothyroidism; GDM, gestational diabetes mellitus)C1C2C3C4C5C6

Paper: PMC9399394
